Paper: PMC11885547
Gene lists read by software from the paper's tables and supplementary files (Rummagene). Names were converted to human gene symbols, whatever the organism studied; row order is not kept.

Column: 41525_2025_469_MOESM1_ESM.pdf-7-Unnamed_3
Genes (38): AGRN, BCL2L15, BPIFB3, CDH23, CES3, CHD1L, COG6, COL6A6, CTSH, CUEDC1, CUL2, DBNDD1, EBF3, ESPNL, GNAT1, HNRNPM, KLHL32, LACC1, LCP2, MAZ, METAP1, MICALL2, MSH5, MTMR7, MUCL3, MYO1C, N4BP1, NOL6, PDGFRL, PDHB, PITPNM3, POLR3GL, PPARGC1A, RDX, RXFP2, TNC, VLDLR, ZNF609

Column: 41525_2025_469_MOESM1_ESM.pdf-8-SCAF4
Genes (5): CACNA1C, DGKA, HEPACAM, SNRPB, TRIO

Column: 41525_2025_469_MOESM2_ESM.xlsx-Planilha1-HGCN_symbol
Genes (28): ACY1, ADSL, AHI1, ALDH1A3, ALDH5A1, ALG6, ARF3, BCKDK, C12orf57, CEP290, CHKB, CNTNAP2, CYP27A1, DEAF1, DEPDC5, DHCR7, DIP2A, DMPK, GFAP, GIGYF1, HRAS, KATNAL2, KDM5B, LZTR1, PAH, SHANK2, TRIM23, UBR1

Column: 41525_2025_469_MOESM2_ESM.xlsx-Planilha1-Unnamed_1
Genes (28): ANAPC2, BAG6, CELF2, CTDSPL2, DDX6, EEF1G, ENAH, EPHA4, FOXO1, FOXP1, GTF3C1, JADE2, KLF4, MAP4K4, MAPK1, MKLN1, NCDN, NUP153, PCGF1, PPP2R5D, PSME3, SCN3A, SEC24C, TENM4, TET1, TNRC6B, TTC28, ZMYM4

Column: 41525_2025_469_MOESM2_ESM.xlsx-Planilha1-Unnamed_2
Genes (28): ACTL6A, ADD3, ASTN2, ATP2A2, BCAR1, CLOCK, FBL, FLT1, GRAMD1B, GRIA2, HERC4, ILF2, JADE1, KCNH3, LNPEP, NAV2, NPTN, NUS1, POLR1B, PRPF40B, PSMC6, PUF60, RASIP1, RLIM, TBX2, TOP2B, TRA2B, ZRANB1

Column: 41525_2025_469_MOESM2_ESM.xlsx-Planilha1-Unnamed_3
Genes (28): ABHD8, ADAMTS2, CAPRIN1, CDC40, CYRIB, EIF2S1, EIF3F, EPS8, FBXL16, FOXC1, GARRE1, GLI2, MAGEE1, MDGA1, NALF1, NLGN3, NNT, NODAL, NXF1, OSBPL9, PLK1, SLC12A2, SLC9A3, TCOF1, TOB1, WASF2, XK, ZBTB17

Column: 41525_2025_469_MOESM2_ESM.xlsx-Planilha1-Unnamed_4
Genes (28): ARX, AURKA, BLNK, BTBD2, C1R, EPN1, ETS1, FGF14, HAT1, HERC3, LONRF1, MYEF2, NAP1L4, PLEKHA2, PNRC1, PROSER1, RAB18, RAP1B, RWDD1, SPTLC2, SRPRA, TCEA1, TMEM135, UBE2J2, WNT9A, WSCD2, ZC4H2, ZNRF1

Column: 41525_2025_469_MOESM2_ESM.xlsx-Planilha1-Unnamed_5
Genes (28): BHLHE22, CDK5, CPSF4, CREBL2, DIO1, ELMO2, FAM199X, GBX2, HSPE1, LAMTOR1, NANOG, NDUFB11, PAK1, PRRT2, RBM38, RPL32, RPS15A, SEC11C, SLC35A2, SNRPC, SNRPD2, SNRPG, TGFA, TMEM229A, TSR2, UBALD1, UPRT, VAPB

Column: 41525_2025_469_MOESM2_ESM.xlsx-Planilha1-Unnamed_6
Genes (28): ADNP, ARMCX4, CACNA1E, CCDC22, CUL4A, CYTH1, EIF4B, EPC1, GAPVD1, IPO5, JADE3, KCNB1, KMT2C, MARF1, NLGN2, NUP98, PCLO, PIK3AP1, PRMT5, RBM17, RET, RTF1, SEMA4C, SHANK3, TEAD1, TRAF2, WDR5, ZNF219

Column: 41525_2025_469_MOESM2_ESM.xlsx-Planilha1-Unnamed_7
Genes (28): ACTN1, ASH2L, ASTN1, ATF7IP, ATP6AP1, BTBD18, CACNA1G, CHRM1, CSMD1, DGCR8, DNAJA2, FRY, HSP90AB1, IGF2R, ING3, KIF26B, LCOR, LEF1, MAP3K7, MTSS1, NCOA5, OTUD4, SORT1, TAF5, UBN1, UCHL1, ZC3H13, ZNF445

Column: 41525_2025_469_MOESM2_ESM.xlsx-Planilha1-Unnamed_8
Genes (28): AGFG1, ARNT, ATP6V0B, CLCN5, CNP, CTBP1, FOXJ1, FYN, HAS2, INSYN2B, KCND3, LRCH1, NRIP1, PACS2, PDZD2, PIK3C2B, PRICKLE2, PSMA3, RAB7A, RAPGEF6, RYR3, SART3, SIK2, SLC39A10, SSH2, TESK1, TLN2, ZNF710

Column: 41525_2025_469_MOESM2_ESM.xlsx-Planilha1-Unnamed_9
Genes (28): AFF1, BECN1, BEND3, BZW1, C6orf136, CCNT2, CD86, CXXC1, DROSHA, EIF3I, ETV1, HERPUD2, INTS13, LARP4, LRRC8A, MAF1, NUP58, PER2, PI4KB, RNF144A, RNF214, SGMS1, STAT4, TECPR2, THBS2, USP49, VASP, VPS4A

Column: 41525_2025_469_MOESM2_ESM.xlsx-Planilha1-Unnamed_10
Genes (28): ARRB2, ATCAY, BAG3, BRIX1, CDIP1, CMPK1, CSRNP3, DESI2, EGLN2, EMC8, FADS1, FAM222A, HCN2, HOXB8, KATNBL1, LSM6, MAMLD1, METTL9, PHLDA1, PLCB4, PPIE, SAT1, SERPINE2, TMEM200A, TSPYL5, TYMS, UBQLN2, UBXN1

Column: 41525_2025_469_MOESM2_ESM.xlsx-Planilha1-Unnamed_11
Genes (28): ARG1, B3GALT2, B4GALT5, B4GALT6, BBS9, BLCAP, C1GALT1, C1GALT1C1, CHTF8, DCAF8, DNMT3A, GNG2, GP1BB, IDS, MDGA2, MIB1, NAA60, NTRK1, PAGR1, PKIG, SLC5A3, SLX4, ZNF800, ZNF81, ZNF813, ZNF827, ZNF850, ZNF865

Column: 41525_2025_469_MOESM2_ESM.xlsx-Planilha1-Unnamed_12
Genes (28): ACBD5, ARMC9, CDC45, CLN5, COG8, CTSD, DCX, DDX11, EIF2AK3, FLAD1, FOXRED1, GALNS, GORAB, KIAA0586, MMP21, NANS, PARN, PRMT7, RRM2B, RTN4IP1, TANGO2, TBCD, TCN2, THOC6, TPP1, TSEN54, UBA5, VMA22
